Paper: PMC13530437
Gene lists read by software from the paper's tables and supplementary files (Rummagene). Names were converted to human gene symbols, whatever the organism studied; row order is not kept.

Column: v1.xml-Table_4-Gene
Genes (5): DCN, CEACAM5, COL6A3, TNFRSF11B, ANXA2
